Paper: PMC8293505
Gene lists read by software from the paper's tables and supplementary files (Rummagene). Names were converted to human gene symbols, whatever the organism studied; row order is not kept.

Column: 12916_2021_2031_MOESM4_ESM.docx-0-Symbol
Caption: “homologous repair pathway unaltered.” We did a correlation analysis between homologous repair genes and NOTCH**4**  Additional file 4. Table S2. The activated and repressed genes in the NOTCH pathway
Genes (69): ITCH HES4 NUMB NCSTN MAML2 NOTCH2 NOTCH4 NUMBL LFNG APH1A RBPJL FHL1 SPEN NCOR1 HEY1 DLL1 DLL4 HES3 RBPJ DLK1 CREBBP CNTN1 HES1 HEY2 EGFL7 CTBP2 RBX1 HES5 ADAM10 DTX4 DTX1 HDAC2 MAML3 MFAP5 SKP1 THBS2 APH1B KDM5A HEYL HES2 PSENEN CNTN6 ARRDC1 SAP30 HDAC1 RFNG NRARP DNER SNW1 CUL1 CTBP1 PSEN1 FBXW7 DTX3 MFAP2 JAG1 JAG2 MFNG MAML1 PSEN2 DLL3 ADAM17 NOTCH1 CIRSR DTX2 NOTCH3 KAT2B EP300 NCOR2
